Paper: PMC11187148
Source: Rummagene, which extracts columns of genes from supplementary tables. Genes are given as human symbols even where the study used another organism, and not in the table's order.

Column: 41598_2024_Article_64826.nxml-Table_3-Function
Genes (10): ATP5PF, F10, F11, F12, F2, F3, F5, F7, F8, F9
